Paper: PMC5817624
Source: Rummagene, which extracts columns of genes from supplementary tables. Genes are given as human symbols even where the study used another organism, and not in the table's order.

Column: ja7b12240.nxml--Unnamed_0
Caption: iv, where the ester on the acyclic motif was simplified to a carboxylic acid (**Table 1**)  Comparison of Experimental (1) and Calculated (i, iii) 13C NMR Chemical ShiftsatomaC1C2C3C4C5C6C7C8C9C10C11C22
Genes (8): C9, C6, C2, C7, C12orf57, C5, C4A, C3
